Paper: PMC7517826 (part 7 of 13)
Gene lists read by software from the paper's tables and supplementary files (Rummagene). Names were converted to human gene symbols, whatever the organism studied; row order is not kept.

Column: 13045_2020_941_MOESM14_ESM.xlsx-P26-Unnamed_0
Caption: BMMCs. We used Microwell-seq on three healthy donors and established the analysis pipeline (Fig. S**1**)  Additional file 14: Table S1. Marker genes of individual t-SNE map
Genes (326): CAMP, STOM, HLA-E, RPL35A, PGLYRP1, TUBA1C, TSPO, ANXA13, SUB1, RPS19, CYBA, LSM5, ATP5PO, RHAG, DECR1, ANXA2, CCNL1, ABRACL, SNRPE, ST13, HINT1, ATP5IF1, TMEM14C, ACP1, DNTT, SSBP1, CACYBP, LAT2, CITED2, ATP5PD, DDX51, RPL31, RPS5, RPS18, RPS29, BLVRB, PSMB5, HSPA1A, RPL5, CDC42, MRPL36, CAT, SAT1, ALDH1A1, RPS24, TAF9, CST7, SRGN, PRDX1, MMP8, EPX, YWHAZ, UBE2K, UROD, ARPC4, NOLC1, RBM8A, RPL36A, ARPC2, CST3, TMCO1, COTL1, HBA2, RETN, TNFSF13B, PAICS, RPSA, FTH1, AZU1, CD36, NUCB2, TUBB1, PCBP1, HLA-DPA1, MATR3, CSTB, RPL22, ATP5MC2, SAMHD1, HBA1, HLA-DPB1, EVI2B, RSL1D1, GTF2A2, XPO1, RPS3, RPS14, PGD, GRN, RPS6, EIF3I, DYNC1I2, MRPS9, ACAT1, CTSS, MCM7, SVIP, PABPC1, RPLP1, TMA16, SIVA1, DEFB1, HNRNPA1, TMEM14B, NME1, ELANE, MPO, RPL38, RPL34, SLC25A5, TOMM22, RPL13, CEACAM8, CXCR4, GTF3A, NCOA4, RPL7, CCDC124, FOS, LCN2, CYBB, OCIAD1, PSME2, UQCRQ, CALR, RPL3, UBB, HLA-A, SELL, PIH1D1, RPL26, NPM1, APMAP, RPS7, RPL41, TSC22D1, HSPE1, PTMA, RAN, RPL23A, RPL15, SLC25A3, RPL6, SNRPD1, SRP14, RPS13, EMB, MORF4L2, POLR3K, RPL7A, NDUFA6, ELF1, PFN1, PPIA, BCCIP, RPS4Y1, HMGB1, EIF3F, CLIC1, TKTL1, MRPL27, TSPO2, RPN2, EIF4E2, TMEM123, CD52, NAA38, SNX3, RPL10A, MRPL13, LRRC59, SHANK3, ANXA3, POMP, EEF1A1, RPL11, RPL9, HLA-DQB1, ATP5MG, RPS4X, HGF, MPC2, APOC1, EIF4A2, FBL, MT2A, TRMT112, METAP2, RAB27A, COX6C, GPX1, CCL5, METTL5, RBX1, SPCS1, GLRX, EIF1AY, CA1, SERPINB1, NAA50, LGALS12, FADS2, SNRPD3, P4HB, BTG1, ETFA, RPS21, DNAJC19, STMN1, SPN, MAD2L1, CFD, RPS3A, BOLA3, CAP1, HBD, EEF1B2, HMBS, ATP1A1, RPS25, HLA-DRB5, PRDX2, CD38, RPS8, TIMP1, MS4A6A, GTF3C6, RPL36, HM13, RPL18, WSB1, MTHFD2, RPL24, TCN1, RPL8, CRISP3, PCLAF, PADI4, NBDY, LTA4H, MT-CO3, SSR4, CD24, ANP32B, TPP1, SF3B5, PSMC3, HBB, AHSP, RRM2, ITGB2, SRSF3, CREG1, CCT3, HLA-DRB1, SREK1IP1, C11orf58, NOP16, CTSG, RPL12, RAB31, RPLP0, NOP10, RPL37, LGALS14, HNRNPF, RPL14, TUBA1B, ZNF207, RPL21, TKT, RPL13A, TPGS2, ARPC1B, RPS17, PRG2, CCT6A, MS4A2, TTC1, ANXA11, SLIRP, PRDX5, NDUFAF8, ATP5MK, PSME1, MRPL18, SOD1, TFRC, RPL23, MYL12B, RPS19BP1, RNPS1, COX6A1, C1QBP, SF1, CLC, ALOX5AP, GATA1, RPL37A, PEBP1, VRK1, RPL10, NUDC, HSP90B1, FKBP1A, PRSS57, MRPL20, RPL27A, UQCRH, RPS27A, CNIH4, UBAC1, NDUFB9, LDHB, RPS12, GYPC, DAZAP2, SCCPDH, RPL32, NDUFA12, SLC45A3, RPL29, PRTN3, RPL18A, LXN, SSR2

Column: 13045_2020_941_MOESM14_ESM.xlsx-P26-gene
Caption: BMMCs. We used Microwell-seq on three healthy donors and established the analysis pipeline (Fig. S**1**)  Additional file 14: Table S1. Marker genes of individual t-SNE map
Genes (376): CNIH4, RSL1D1, GATA1, MRPL36, CFD, RPS27A, RAB27A, FKBP1A, MATR3, STMN1, RPS4X, PPIA, MPO, RRM2, MRPL13, PRTN3, NDUFB9, CALM1, ELF1, APOC1, NCOA4, CALM2, SF1, MRPL18, TMSB10, B2M, VRK1, RPL36A, MTHFD2, CEACAM6, MCM7, ATP5F1E, APMAP, COX6A1, RPL23A, SSBP1, FOS, RPS13, RAB31, PADI4, UBC, ITGB2, ATP5MC2, RPS29, RPS17, RPL35A, HBD, EMB, MRPS9, BPI, GRN, HLA-DPA1, STOM, C1QBP, CST3, NUCB2, S100A9, IFITM3, NAA38, HSPA1A, PCLAF, RNASE3, CD52, NDUFA12, DYNC1I2, CDC42, SPN, NBDY, RPLP1, AZU1, RPS8, S100A6, FBL, CALR, MS4A6A, LCN2, YWHAZ, RPL32, CD74, SF3B5, S100A10, DEFA3, RPL37, FCN1, RPL11, MYL12A, GLRX, SIVA1, ACTG1, BCCIP, TFRC, NPM1, LGALS1, ANXA1, TSPO, ANXA3, EIF1AY, SOD1, RPL18A, MS4A2, TPP1, HLA-DRA, RPL12, HBA1, ATP1A1, LSM5, TCN1, COTL1, LAPTM5, ARPC1B, CITED2, RETN, ACTB, CSTB, NAA50, IFITM2, SRP14, H3-3B, CA1, ARPC4, CAT, RNASE2, ATP5PO, RBM8A, ALDH1A1, CTSS, SLIRP, ARPC2, CLIC1, ZNF207, CRISP3, RPL36, FTH1, EIF3I, CST7, RNPS1, RPL7A, HMGB1, GTF3A, SNRPD1, CCDC124, ETFA, ACAT1, HLA-DRB5, LRRC59, HSP90AB1, ANXA2, SNRPD3, MORF4L2, CTSG, RPL7, SAMHD1, LTF, CYBA, RPL34, GPX1, GTF2A2, DEFB1, CAMP, SPCS1, PABPC1, LDHB, HBB, HNRNPA1, RPL15, SRGN, RPS4Y1, RPS3, ST13, RPS7, CD63, POLR3K, PSME2, PTMA, TYROBP, UQCRQ, GCA, HNRNPF, NOP10, HLA-DQB1, DNTT, FCER1G, S100A11, TUBB, AHSP, TPGS2, EIF4A2, P4HB, CREG1, C11orf58, RPL3, TMEM123, CD24, DAZAP2, LST1, TTC1, HLA-E, CD36, NDUFA6, TMCO1, EIF3F, RPN2, SLC25A5, RPL27A, SSR2, LXN, HGF, RPS19, NKG7, ABRACL, RPL37A, XPO1, CXCR4, PRDX5, BTG1, S100P, S100A12, TMSB4X, SUB1, RPL10, ATP5MG, RPL24, HLA-DRB1, EEF1A1, RBX1, PSMB5, RPL13, TIMP1, PGD, HMBS, RPL29, CACYBP, METAP2, TNFSF13B, HINT1, SREK1IP1, TMEM14B, TOMM22, TAF9, HLA-B, TUBA1B, HM13, RPL8, TAGLN2, RPS21, RPL5, CYBB, HLA-A, RPL38, HLA-DPB1, HBA2, PGLYRP1, WSB1, RPS19BP1, MS4A3, RPL31, RPL22, UQCRH, NUDC, LYZ, RPS18, SNX3, SELL, RPSA, RPL10A, MT2A, LAT2, HSP90B1, RPL41, CSTA, RPS3A, TMEM14C, SAT1, ATP5PD, NDUFAF8, CEACAM8, SERPINB1, SLPI, RPL18, RPS14, PEBP1, PRDX1, SVIP, RPLP0, DECR1, MNDA, BOLA3, MMP8, SNRPE, RAN, COX6C, S100A4, NOLC1, S100A8, RPL26, SCCPDH, RPL6, TRMT112, RPL14, HSPE1, NOP16, PRDX2, ITM2B, CD38, LTA4H, CLEC12A, MPC2, RPL13A, RPS12, TSC22D1, SH3BGRL3, PFN1, EVI2B, RPL21, MYL12B, METTL5, TUBA1C, TKT, RPS24, SSR4, NME1, SRSF3, MYL6, RPS5, MT-ND4L, DNAJC19, PSAP, UBB, GTF3C6, CD99, PCBP1, CCNL1, ELANE, PSMC3, GYPC, DDX5, PRSS57, PSME1, FTL, PAICS, FADS2, ACP1, PRG2, MT-CO3, RPS6, ALOX5AP, CLC, BLVRB, ATP5IF1, EPX, MRPL20, RPL23, CCT6A, TMA16, DEFA4, RPL9, RPS25, OCIAD1, EEF1B2, MRPL27, CCL5, HLA-C, ATP5MK, ANP32B, SLC25A3, MACROH2A1, MAD2L1, EIF4E2, CCT3, POMP, PIH1D1, SLC45A3, UBAC1, CAP1, VIM, UROD

Column: 13045_2020_941_MOESM14_ESM.xlsx-P27-Unnamed_0
Caption: BMMCs. We used Microwell-seq on three healthy donors and established the analysis pipeline (Fig. S**1**)  Additional file 14: Table S1. Marker genes of individual t-SNE map
Genes (270): P4HB, COX7B, SPN, CD164, ERH, VIM, RBIS, TMEM50A, CTSS, FADS2, PLAC8, SEC11C, CYBA, HLA-DRA, MYB, LSM5, FCN1, S100P, TRMT112, SEC61B, DEFA4, SAT1, SRI, AIF1, SPCS3, S100A10, CEACAM8, SON, SRP14, CD74, GCA, SNRPC, SSR3, HMGB1, ALOX5AP, XBP1, EMP3, SUB1, TYROBP, MZB1, CFL1, HSP90B1, DDX17, SNRPD1, SLIRP, SRSF3, CHID1, COX17, NKG7, ERLEC1, HSP90AA1, GRN, TPRKB, CYCS, YBX3, CALM1, MT2A, MMP8, ACTR2, ENY2, CTSB, H2AZ1, HBM, RAN, PSMA7, PRSS57, TMEM123, MS4A6A, HMBS, MICOS10, RHAG, TFRC, ANAPC11, ITGB2, MYL4, FECH, ATP5PB, NDUFAF3, BPI, CLEC11A, NDUFS5, CD24, SNRPD3, MSN, SNRPF, TMA7, RNASEH2C, ISG20, SH3BGRL3, TIMM8B, ATP5PD, HDLBP, EIF3E, CA12, RAB27A, SLC25A37, MRPL52, EMC3, TFDP1, EIF2S2, HCST, SSPN, BSG, TXNIP, TMSB10, ATP8B4, C1orf162, NDUFB6, RHOA, SERPINB13, UQCRQ, PPIB, NDUFAB1, LST1, TNFSF13B, EEF1A1, OAZ1, S100A12, POMP, HEMGN, CA2, SEC61G, YWHAB, FKBP2, HERPUD1, ARF4, SPINK2, B2M, BIRC3, NOP10, ATP5ME, CSTA, CD63, SSR2, NDUFB4, ANXA13, AKR1C3, LDHB, HLA-A, TNFRSF17, NME1, S100A4, CALR, MANF, RPL22L1, LAPTM5, MYDGF, MGST1, SVIP, ATP5MC1, TPP1, EEF1E1, ARHGDIB, RPL10A, PRDX4, ATP5MC3, ANXA2, GYPA, UQCRH, ATP5MF, FTL, COXFA4, PEBP1, MYL12A, CD36, SERPINB11, NDUFA1, MS4A3, COPZ1, NDUFB9, DBI, PSMB3, PSMB1, ARPC3, PCLAF, MNDA, SKP1, ANP32B, SF3B6, GLRX5, ARPC5, GTSF1, PSMA3, BTG1, SEC62, COX7C, TMEM258, ELOC, HSPD1, CREG1, TBCA, SLC25A5, JCHAIN, EVI2B, TRAM1, RETN, RTRAF, NDUFC1, HNRNPA1, ANXA11, MRPL51, UCP2, IRF2BP2, MRPL33, HNRNPC, GYPC, CD59, MRPS33, VPS29, DAZAP2, SNRPD2, AP2S1, GTF3C6, TSPO, UBC, GMFG, MPC2, COX6C, HLA-DPA1, BNIP3L, NPC2, IFT25, EMB, MACROH2A1, HLA-DRB1, NAP1L1, SLC4A1, HLA-B, ATP5MK, TMBIM4, PRTN3, RPS26, CANX, FKBP11, SSR4, ARPC2, RALY, SLC25A39, SSBP1, LSM3, COX6A1, CLCN1, DUT, UBB, RPS18, LGALS1, RPA3, SNRPG, NDUFS6, DEFB114, PKM, SNRPE, PSMB7, PDIA6, MCL1, ITM2C, ACTB, PTTG1, ATP5IF1, CA14, RPS27L, CKS2, EIF5B, CD52, STMN1, HLA-C, ALAS2, ARLN, LCP1, DECR1

Column: 13045_2020_941_MOESM14_ESM.xlsx-P27-gene
Caption: BMMCs. We used Microwell-seq on three healthy donors and established the analysis pipeline (Fig. S**1**)  Additional file 14: Table S1. Marker genes of individual t-SNE map
Genes (312): ARHGDIB, ERLEC1, TYROBP, PRDX2, LGALS1, NDUFAB1, CAT, PKM, ATP5MF, EEF1A1, TMBIM4, CYCS, SNRPG, CHID1, SPCS3, ATP5PD, FCER1G, SLC25A39, HBD, NPC2, ALAS2, XBP1, CKS2, CALM1, ANP32B, HEMGN, SEC61G, TMSB10, SNRPF, HSPE1, SRSF3, LSM3, DEFA3, MYL4, SSBP1, LYZ, SRP14, HDLBP, RTRAF, CLEC11A, YBX3, TMSB4X, MS4A3, CALR, MNDA, RBIS, AIF1, SPINK2, ITM2C, PSMB1, ATP5MK, UCP2, CST3, TIMM8B, ANAPC11, HBM, SH3BGRL3, RALY, HCST, EIF5B, SEC62, PSMB7, IRF2BP2, COX7C, DAZAP2, ITGB2, GLRX5, PPIB, MANF, JCHAIN, EMB, EVI2B, SSR2, SSR3, DEFB1, NDUFB6, SON, RETN, RPS18, AP2S1, RPA3, AZU1, HLA-A, P4HB, LDHB, PLAC8, UBC, TRMT112, PRSS57, S100A8, MT2A, MYL12A, DECR1, RNASE3, IFT25, SF3B6, TNFSF13B, CD164, CYBA, S100A4, ATP8B4, SSR4, FTH1, SEC11C, MRPL52, SLC25A37, FTL, STMN1, CSTA, PEBP1, RPL22L1, UROD, TSPO, AKR1C3, PSMA3, HERPUD1, ARPC5, MS4A6A, MZB1, H2AZ1, PCLAF, BIRC3, UQCRQ, MMP8, NME1, FCN1, UQCRH, ENY2, RAN, HBB, BSG, NOP10, PTTG1, PGK1, CLC, BTG1, CTSA, HLA-DPA1, FKBP2, PRTN3, HNRNPC, AHSP, CFL1, MPC2, GRN, GYPC, HBA1, S100P, FECH, ATP5IF1, SOD1, GTSF1, CTSG, EMC3, ARF4, LAPTM5, TFRC, SLC4A1, FKBP11, TXNIP, CD52, CA1, CTSD, COX17, PFN1, SPN, COX7B, MYDGF, SNRPD3, ELANE, NKG7, ARPC3, TMEM50A, RNASEH2C, TFDP1, HSP90AA1, TBCA, EEF1E1, MACROH2A1, SRI, BPI, GPX1, SLIRP, POMP, NDUFB9, ISG20, CTSS, RNASE2, ATP5PB, ERH, SLC25A5, TRAM1, SUB1, COXFA4, HLA-DRB1, COX6A1, PSMB3, EMP3, MGST1, DDX17, COX6C, CEACAM8, HLA-B, MYB, TNFRSF17, ALOX5AP, S100A10, PDIA6, NDUFAF3, HMBS, COX8A, RPS27L, GYPA, SAT1, ATP5MC1, MRPL33, SKP1, DBI, NDUFS6, S100A6, STMP1, RHAG, ANXA1, TMEM123, ACTR2, CD24, CD59, RPS26, S100A11, YWHAB, C1orf162, SNRPC, HMGB2, TPRKB, TMEM258, CREG1, SRGN, SNRPD2, CTSB, HMGB1, SVIP, MICOS10, ATP5MC3, EEF2, NPM1, RBX1, CD74, MRPS33, OAZ1, BNIP3L, RAB27A, SEC61B, LST1, VPS29, S100A9, CD36, TMA7, CANX, ACTB, ARPC2, S100A12, NDUFC1, RHOA, NUCB2, ATP5ME, PSMA7, HNRNPA1, MRPL51, COPZ1, ARLN, EIF2S2, NDUFS5, MCL1, VIM, HSPD1, MSN, SERPINB1, GTF3C6, RAC2, CFD, B2M, NAP1L1, PSAP, CA2, NDUFB4, GCA, DUT, CD63, ACTG1, CST7, ELOC, PRDX4, HBA2, RPL10A, HSP90B1, SNRPD1, LCP1, GYPB, LSM5, UBB, FOS, EIF3E, GMFG, BLVRB, TPP1, HLA-C, DEFA4, HLA-DRA, SNRPE, FADS2, ANXA2, NDUFA1

Column: 13045_2020_941_MOESM14_ESM.xlsx-P28-Unnamed_0
Caption: BMMCs. We used Microwell-seq on three healthy donors and established the analysis pipeline (Fig. S**1**)  Additional file 14: Table S1. Marker genes of individual t-SNE map
Genes (319): CD24, FTL, RPS15A, RPL21, MRPL51, SRSF2, TNFRSF17, S100A12, ZNF706, HSP90B1, ALAS2, HLA-E, RPL27, SEC13, MYL12A, RPS27A, MS4A6A, RPL9, RPS23, LGALS3, RPS14, SLC25A37, CKS1B, CD52, RPL27A, EIF5A, TSPO, ARPC1B, AURKAIP1, RPS24, IMPDH2, JCHAIN, TIMM13, CCL23, MMP8, SEC62, UCP2, COX8A, CALM2, SELENOK, COX7B, RPL3, LDHA, NUCLEOLIN, HLA-A, RPL30, PCLAF, HBA2, RPS12, BTF3, EVI2B, LST1, GPX4, NDUFB8, AHSP, MFSD11, RETN, SSBP1, TUBB4B, UFD1, ATP5MC1, RPS20, PLPP5, SDF2L1, NPM3, RPS28, GNAI2, RPS6, ALOX5AP, RPL41, ERP29, UBE2J1, RPL38, PRELID1, TPPP3, TK1, RAD21, RPL36, TUBB1, OSTC, RPLP1, NDUFA6, FGL2, EIF5A2, PSAP, RPLP2, EMP3, TAGLN2, HSPA5, SRSF7, CD9, TALDO1, RPL35A, UBE2C, PSME2, FTH1, NOP10, ANAPC11, RPS5, S100A9, LCN2, RPL32, CCDC167, PA2G4, HBA1, RPL24, SELENOT, RPS8, FKBP3, XBP1, LCP1, MZB1, PLD3, NDUFB9, CD53, LMAN2, UBB, TYROBP, ANXA1, CD74, ANP32B, DAD1, PPP2CA, ARHGDIB, S100A10, HLA-DRA, HSPD1, CD36, CORO1A, SUMO2, LSM7, CHCHD1, APLP2, CYCS, RPL7A, RPS3A, NDUFS5, PRDX2, RPL18A, ATP5MG, MGST1, SLIRP, SPCS2, RAP1A, NAP1L1, RPL35, LTF, RPSA, CHCHD2, SSR1, GCA, RNASE3, RPS4X, TIMM8B, RPL22, RPS16, TMED2, VDAC3, BPI, ISG20, MGST3, IFT25, BUB3, KRT10, BLVRB, HSP90AA1, ROMO1, RPS15, LAPTM5, TMPO, SEC61G, TMEM258, CAMP, PPIB, ITM2C, MANF, LMNA, ARF4, RPL37, GSTK1, RPL29, FKBP2, RGS2, C19orf53, COX17, ACP1, NME1, RPL6, LDHB, RPS25, DECR1, RPS13, ACTB, APRT, SLC4A1, MRPL57, SUB1, TXNIP, DUSP1, RPS10, PGLYRP1, RPS18, PDCD5, EEF1B2, HSPE1, RPL26, PSMB8, TNFSF13B, RPL14, MNDA, PDIA4, ARL6IP5, SAMHD1, PDIA6, IFITM2, ATP5MC3, PTTG1, HM13, UQCRH, CKS2, RPS7, GRN, NDUFB6, RPL10A, RPS26, SPCS1, S100A6, RPS29, FOS, VPS29, CA1, FAU, CD48, GMFG, NKG7, CTSB, FKBP11, RPA3, HBM, SSR3, RPL37A, EIF4EBP1, ITM2B, RPL15, CAMTA1, SERPINB2, VIM, C1QBP, LAMP5, AHNAK, DDIT4, C1orf162, RPL23A, MT2A, HBD, PSMB9, RPL19, FLT3, RAB27A, RPS17, EAF2, RPL7, RPL22L1, ZFR, HMGN2, LRRFIP1, MYDGF, CTSG, SH3BGRL3, SNRPB, HBB, B2M, GLIPR1, PLP2, RPS3, TMSB4X, SEC11C, DEFA3, TSPO2, CACYBP, RPL8, FCER1G, CALR, SEC61B, RPS21, APEX1, S100A8, HLA-B, P4HB, AKR7A2, PSMD8, FCN1, IRF2BP2, IGFBP7, CA2, RANBP1, SPCS3, RPL36A, CBX3, GPX1, RPL36AL, S100P, TUBA1C, CST3, NHP2, SRP9, CAPG, TPP1, S100A4, RPL4, PEBP1, HNRNPA3, RPL10, RPS19, ELOC, PSME1, PLAAT3, PSMA3, EMB

Column: 13045_2020_941_MOESM14_ESM.xlsx-P28-gene
Caption: BMMCs. We used Microwell-seq on three healthy donors and established the analysis pipeline (Fig. S**1**)  Additional file 14: Table S1. Marker genes of individual t-SNE map
Genes (384): LCN2, PPP1R27, RPL5, ALAS2, FKBP2, DEFA3, HLA-B, DUT, MANF, RPL36AL, CST3, AHNAK, MPO, RPS21, HLA-A, TNFSF13B, AURKAIP1, FTH1, RPS17, SLC25A37, LDHA, HBM, RPS15, H2AZ1, RPS24, SEC11C, RPS13, DAD1, S100A12, RPS8, SEC61G, S100A6, MFSD1, TMSB10, HNRNPD, TMED2, FKBP11, RPL24, H2AZ2, ATP5MC1, TYROBP, OSTC, RPL32, CD36, EMB, RPS4X, PCNA, RAN, RPLP0, CAP1, MGST1, TUBA1B, RPS29, PSMB8, RPL30, LYZ, MRPL51, RPL35A, ITM2B, PGLYRP1, PA2G4, TPP1, ARHGDIB, RPL31, HSPB1, HMGB2, PLAC8, RPL27, PRDX2, ITM2C, RPL35, PRDX1, TIMM13, FAU, RPS5, COX8A, FGL2, SOD1, NUCB2, RGS2, PSMA3, HM13, RPL37A, ANP32B, GCA, ARL6IP5, RPL7A, RPL26, HMGB1, TMPO, VIM, IFITM2, LDHB, ARF4, RNASE3, HSP90AA1, BPI, TMSB4X, PRELID1, UFD1, CD74, MYL12A, CD44, HLA-DRA, EVI2B, SH3BGRL3, CD48, HLA-E, RPL21, SERPINB2, TUBA1C, CYCS, LMAN2, RPL23A, RPL3, HSP90B1, MS4A3, SNRPD2, GSTK1, ANAPC11, RPS26, CTSB, RPL13A, MNDA, NCOA4, EIF5A, RPL36, CAMTA1, RPL22, UBB, HSPE1, SNRPG, SUB1, RPS7, ATP5MG, CHCHD1, FKBP3, CLEC11A, TNFRSF17, RPL19, HBB, FCER1G, CD53, RPA3, RPL4, SRSF2, LSM5, ELANE, CD99, LST1, HMGN2, RPLP1, RPLP2, HSPD1, DEFB1, TUBB4B, APEX1, PPP2CA, P4HB, SELENOK, RPL10A, SEC61B, PCLAF, LAMP5, S100A9, KRT10, SSBP1, CD9, SEC13, NHP2, GLIPR1, RPS23, COX7B, EEF1B2, GMFG, CCDC167, S100A8, MGST3, RPL14, UBE2C, ISG20, MRPL57, RPL36A, RPL9, C19orf53, CAPG, LCP1, AHSP, RPL10, AKR7A2, GPX1, SRSF7, RANBP1, BUB3, SRGN, RPSA, SNRPB, NPM1, PSAP, SRP9, RPL8, PLP2, FLT3, GNAI2, SELENOT, ENO1, ATP5MC3, RAB27A, CA1, SPCS2, NDUFB6, RPL18A, NDUFS5, MYDGF, RPL7, HBA1, SPCS1, DUSP1, RPS3, RPS2, ARPC1B, GRN, SSR3, RPS14, HLA-C, EIF4EBP1, ANXA1, ACP1, CKS2, HNRNPA2B1, LSM7, PDIA4, MYL6, TAGLN2, RPL38, CKS1B, COX17, PSME2, S100A4, RPL13, ZFR, BLVRB, APLP2, CALR, PSMB9, NOP10, RAP1A, PDCD5, NDUFB8, RPS10, RACK1, PSMD8, EAF2, FABP5, PLAAT3, SEC62, NAP1L1, MMP8, UCP2, ROMO1, PTTG1, SLIRP, VPS29, LMNA, XBP1, RPS12, NUCLEOLIN, RPS15A, S100A10, SNRPE, PKM, RPL6, CTSG, MZB1, S100P, CCL5, SRSF3, STMN1, B2M, NME1, NPM3, RPS19, PRTN3, UQCRH, FOS, ACTB, CD24, TXNIP, CACYBP, CALM2, RPL11, RPL34, RPS25, UBE2J1, MS4A6A, C1QBP, BTF3, LTF, IMPDH2, RPL29, LSM3, RPS16, TK1, RPS3A, CFD, CHCHD2, RAD21, APRT, LGALS3, NKG7, TUBB, GPX4, JCHAIN, RPL22L1, RPL12, RPS18, SPCS3, PEBP1, HMGA1, RPL27A, RPL41, RPL15, PTMA, RPS28, ZNF706, TSPO, CD52, PLD3, AK2, HBD, SSR1, CA2, RPS27A, ALOX5AP, PPIB, CCL23, HSPA5, FCN1, DECR1, HBA2, IGFBP7, RPS27, EMP3, SUMO2, PSME1, NDUFB9, LAPTM5, MIF, HNRNPA1, RPS6, TIMM8B, CORO1A, PDIA6, TMEM258, IRF2BP2, CBX3, SLC4A1, FTL, SDF2L1, DBI, SAMHD1, ELOC, VDAC3, HNRNPA3, ANXA2, RPS20, AZU1, TALDO1, S100A11, SNRPD1, RPL37, RETN, C1orf162, LRRFIP1, RPL23, MT2A, RNASE2, RPS11, CAMP, DDIT4, NDUFA6, ERP29, TPPP3, PLPP5

Column: 13045_2020_941_MOESM14_ESM.xlsx-P29-gene
Caption: BMMCs. We used Microwell-seq on three healthy donors and established the analysis pipeline (Fig. S**1**)  Additional file 14: Table S1. Marker genes of individual t-SNE map
Genes (100): SNRPB, SH3BGRL3, CTSG, ZFP36L2, HSP90AB1, KPNA2, H2AZ1, COXFA4, P4HB, UBE2C, HMGB1, COX6C, ARL6IP1, IFT25, CCNB1, PPA1, SRGN, H2AZ2, HSPA8, MS4A3, HCST, LYZ, HMGB2, RPL35, ITM2A, RNASE2, PRTN3, EIF3K, MT-ND3, TMBIM6, PFDN5, HNRNPA2B1, CCNB2, VDAC1, SOX4, COX8A, SRSF7, TMSB10, NDUFB11, NUSAP1, RNASE3, HMGB3, EXOSC8, RAN, RANBP1, TUBA1B, NDUFA13, COMMD6, RPL12, FAM32A, EEF1B2, CAT, TOP2A, HMGN1, HNRNPA1, PPIA, RNASEH2C, TUBB, ERH, DUT, YBX1, RSL1D1, BEX1, POMP, PPIB, MPO, PGK1, TK1, S100A10, RBMX, CKS2, ELANE, PCLAF, CALM2, RPL31, PTMA, NUCB2, OAZ1, CKS1B, PTTG1, ARHGDIB, HMGN2, PCNA, DYNLL1, CD99, COX17, LSM5, PRDX3, UXT, SPCS2, AZU1, PRDX2, TMED9, BUB3, GPX4, STMN1, TUBB4B, ANXA1, SOD1, HNRNPD

Column: 13045_2020_941_MOESM14_ESM.xlsx-P30-Unnamed_0; 13045_2020_941_MOESM14_ESM.xlsx-P30-gene
Caption: BMMCs. We used Microwell-seq on three healthy donors and established the analysis pipeline (Fig. S**1**)  Additional file 14: Table S1. Marker genes of individual t-SNE map
Genes (550): HNRNPC, RHAG, BANF1, PFDN5, EIF1AY, PSMA5, HMBS, UXT, PTTG1, KGD4, PSMA2, SELENOK, ELANE, CALM1, RPS27, PCLAF, CCNB2, PFN1, LAPTM5, SLC25A37, DEK, RPS3, COX5A, CFL1, UQCRQ, MYL12B, RPS27A, ATP5MC1, RPL39, ANXA2, DECR1, CLEC12A, GLRX, SDHD, HSPE1, ANP32B, SPCS3, UBB, CEACAM6, TUBA1B, NDUFA12, SERF2, ATP5MG, RPL26, ANXA1, EIF2S2, RPL29, LSM5, ANXA3, PSMA7, TPI1, JCHAIN, DEFA3, RBMX, CD63, HLA-DRA, RPL23A, RPS3A, UQCR10, RPL22L1, SLC25A5, TUBB, UBC, PTMA, MYL12A, PSMG2, RPS23, MYDGF, YWHAE, HAUS1, COMMD6, EAF2, SRSF5, PDIA3, UBL5, FOS, RPS10, TK1, RPSA, HBA2, CUTA, TXNL1, MT-ND2, SPCS1, HLA-B, CLEC2D, HLA-E, MPO, CYC1, RPL28, HEMGN, RPL22, POMP, PARK7, BUB3, DERL3, COX5B, TALDO1, HSPA5, ENY2, H2AZ2, HOPX, SLPI, H2AZ1, SLC25A6, RPL14, ATP5F1E, STMP1, NUSAP1, HBG2, CALM2, PRSS57, CSTA, SRGN, EEF1B2, ACTB, CSF3R, GYPA, C12orf75, HNRNPD, HSP90AB1, SOD1, HBD, RPL35A, HMGN1, IL32, POLR1F, ARPC2, ITM2B, CLTA, RPA3, ACP1, CCDC167, AHSP, ARL6IP5, PSMD8, CD52, HSBP1, RAD23A, SRP9, RPL31, COX6B1, GNG5, CAT, DDX5, ATRAID, RPL6, RPS17, ITM2A, PSMB6, SH2D1A, RPS14, ANXA5, RBM8A, HSP90AA1, VDAC3, RPL41, CD3D, GNLY, PPIB, TMEM14C, EMP3, ITM2C, RPS9, EIF3K, CAPZA2, SNRPE, MMADHC, LYZ, PSMA3, MT-CO2, MPC1, GNAS, PRDX6, RBX1, RPL12, CD38, ARL6IP1, COX6C, RPL36A, CD74, CD24, SNRPD3, HLA-A, TYROBP, MNDA, PCBP1, ZNF706, SON, SLC4A1, RPL32, DNAJA1, CALR, COXFA4, RPS13, SERP1, GIMAP7, RTN3, ISCU, RPL8, HLA-DRB1, HMGN3, HLA-DMA, HMGN2, LMAN2, ACTR3, CD59, VIM, SERPINB1, ABRACL, S100A11, SNRPG, RPL7, PRR13, TUBA1C, PTGES3, RAC2, OAZ1, RPL37A, HNRNPH3, JPT1, TAGLN2, RPS19, ATP5F1C, PRDX3, SSR4, NDUFC1, GHITM, THOC7, FTL, NDUFB3, TMBIM6, STMN1, PIM2, RPS2, CDKN3, CD2, MGST3, SNCA, CANX, TMED2, HSP90B1, ELOB, NDUFB6, RPS20, LGALS1, YWHAB, PCMT1, RPL37, CCL5, IFITM2, CLEC2B, MRPL51, RPL34, GAPDH, HBA1, MT-CO3, TPT1, MT-ATP8, RPS12, SDF2L1, RPS25, NAA38, RPL5, HSPA8, CYCS, TUBA1A, RAB31, AZU1, MT-CYB, ATP5PF, PDIA4, FKBP2, APOBEC3C, P4HB, S100A8, RPS6, GMFG, NDUFA2, VAMP8, ALDOA, SRI, GPX1, SOX4, NDUFA6, ARPC5, NPM1, BTF3, HIGD1A, SNRPD1, SUCLG1, PSMB2, HNRNPU, GYPB, HMGB2, IFITM3, CTSS, RPL10A, TSPO, FBXO7, RPL15, BNIP3L, GTF2A2, RPL18A, HDGF, CA1, COTL1, TKT, UROD, VSTM1, MDH1, BSG, HSPD1, COX17, TMEM14B, GZMA, TIMP1, LCP1, PABPC1, PPIA, DERL2, MSN, COX8A, RABAC1, EEF1D, MS4A3, TMA7, CCT8, S100A10, SRSF3, COX6A1, MANF, TMSB4X, RPL35, NME1, TMEM258, CMTM6, CTSG, RPN2, MYL6, RPL10, HMGB1, HM13, PGK1, PSMB8, PRDX2, NUCB2, EEF1A1, RPS5, DDX39A, NDUFB1, GIMAP4, S100A6, RANBP1, SELENOS, RPS4Y1, TRAM1, CCT6A, UBE2J1, GCA, OSTC, MT-ATP6, GYPC, BLVRB, SUB1, SSR3, RPL13, RPS24, ERGIC3, CKS2, IFT25, MRPL33, CAP1, ATP5ME, MZB1, ATP5IF1, MT-CO1, ALAS2, TYMS, HERPUD1, RPL9, SEC61G, COX7B, HBB, PCNA, ATP5MC3, COX20, RNASE2, REEP5, TXNIP, RNASE3, RPL4, UQCRH, NDUFB7, S100A4, TMSB10, SLC25A39, RPS4X, TRAF3IP3, S100A9, SEC11C, SPCS2, SEC61B, FAM107B, CSDE1, SF3B6, UBE2L3, HCST, PKM, GNAI2, COPE, ATP5MC2, LCK, MPC2, TBCB, RPS26, CTSB, ATP6V0E1, RPS8, MT2A, NKG7, HNRNPA1, TPP1, ISG20, TXNDC17, RPL23, PRDX1, RPL13A, DUT, ERP29, XBP1, CD53, EIF3E, ITGB2, B2M, S100P, RPL7A, PLAC8, ARF4, PARP4, CD99, UCP2, MGST1, CNN2, HINT1, UBE2N, MRPS18C, H1-0, CKLF, FCN1, ARHGDIB, HNRNPF, SLIRP, IFITM1, SH3BGRL3, HNRNPA2B1, LIMD2, PSME2, CTSD, RPL3, RPS18, CST7, MIF, ACTG1, LTA4H, ATP6AP2, VPS29, NCOA4, PSMA4, PRDX4, TMED10, MDK, CA2, FKBP11, RPS29, DBI, OST4, NCOR2, SSB, BOLA3, IL2RG, GZMH, RPL24, MT-ND5, NDUFAB1, NDUFS5, TPM3, EXOSC8, RACK1, PDIA6, POLR2L, HLA-DPA1, ARPC3, SNRPC, CBX3, NUDT1, AIF1, CD27, MT-ND3, CYBA, GZMB, EDF1, NDUFB9, HBM, GSTP1, RPL30, LSM3, CHCHD2, CORO1A, FTH1, LY6E, BEX1, RPL11, MTDH, HNRNPDL, ATP5MF, COX7A2, FKBP1A, SNRPB, GUK1, SSR2, ERH, CCT4, SEC62, PTPRC, DEFA4, COX4I1, TNFRSF17, GZMK, UGCG, RPL36AL, MT-ND4L, KDELR2, PSMB9, CKS1B, MT-ND1, PSMB3, HLA-C, SLC25A3, MT-ND4, NDUFA1, FXYD5, RAN, PPP1CA, ANAPC11, HLA-DPB1, NDUFB8, TMED9, CALM3, ENO1

Column: 13045_2020_941_MOESM14_ESM.xlsx-P31-Unnamed_0
Caption: BMMCs. We used Microwell-seq on three healthy donors and established the analysis pipeline (Fig. S**1**)  Additional file 14: Table S1. Marker genes of individual t-SNE map
Genes (299): SRP19, GNLY, NUCB2, NDUFB8, TKTL1, HERPUD1, NKG7, GYPA, ISG20, PDCD5, ANXA3, PLEK, HEMGN, CD48, AIF1, MT-ND2, NME1, SMIM30, CA2, TSPO, CASP1, HINT1, SSR4, HMGB1, PRG3, NDUFC1, HSP90AB1, VMP1, DAZAP2, EIF1AY, SPCS1, MRPS18C, RNASEH2C, UBB, CCL5, PSMA3, RPL23A, HSPD1, CAT, PSMB9, PYCARD, FCN1, B2M, PPIB, PLBD1, CD53, FGL2, CKLF, HSP90B1, LAPTM5, PDIA6, TNFSF13B, RGS2, CXCR4, COX17, PTTG1, RNASET2, CAP1, LGALS3, MYL12A, ARHGDIB, SLC25A37, MIF, RABAC1, ARPC2, TPP1, MRPL20, SEC61B, PTMA, HCST, EIF3H, LYST, SLC4A1, BCL2A1, ZBED11, SMDT1, MT-ND4L, SERPINA11, NPM1, HSBP1, PRDX1, IL2RG, CD63, ITM2C, GIMAP4, TPD52, PRDX5, CD99, RPL22L1, MT-ND1, ELOC, CAPZA2, PSMB7, CYTL1, LSM7, PRSS57, HNRNPA3, HBD, SPCS3, FKBP11, SPARC, ANAPC16, MT2A, CLC, GLRX2, IFITM3, FKBP2, GABARAPL2, GIMAP7, CTSG, CPVL, SAMHD1, FKBP1A, XBP1, MANF, HSPE1, MS4A7, BST2, TMBIM6, SELENOK, TALDO1, CSF3R, SNCA, GLRX3, SLC25A52, SH3BGRL3, ALAS2, ATP5F1E, MACROH2A1, PGLYRP1, HNRNPA1, GYPC, RGS21, TMEM14B, SEC11C, SEC62, LDHB, GYPB, TMED10, SERP1, RTRAF, MSN, CDA, DYNLT1, CITED2, ENO1, ST18, NCOR2, UBC, STMP1, G0S2, LAMTOR4, CAPG, HAX1, GPR183, SOX4, EIF3M, RPS3, HSPA5, SPN, MRPL57, TMEM258, CTSB, EAF2, AHSP, BLOC1S1, SDCBP, SELENOS, BSG, CCT4, RWDD1, SSR2, UROD, LAMTOR1, PTPRC, CSTB, DEFA4, NUDT5, TPT1, BPI, CIAO2A, ATP5F1C, RNASE3, CEACAM6, HSPA8, NCF2, ALOX5AP, TSPO2, FPR1, CALM1, MRPL51, RTN3, SNRPE, PDIA3, RBM39, RBX1, DEFA3, HLA-DMB, HLA-DQA1, DERL3, CA1, LY6E, MGST1, EIF4G2, CALR, CDK2AP2, EMB, PRDX4, SSR3, CD1C, HLA-C, LY96, MGST3, VAMP5, HLA-E, OCIAD1, UFM1, MZB1, RPS21, PRDX2, HSP90AA1, SCPEP1, GTSF1, PCMT1, BLVRB, CMC1, CLEC12A, SMIM24, SERPINB1, SOD1, NAA38, RPS18, CLEC11A, CD14, HBM, SEC61G, EEF1B2, VSTM1, PSMA2, RPLP0, GRN, RPSA, BNIP3L, SDF2L1, ERGIC3, REEP5, ARPC3, EDF1, TXNIP, IFITM2, RGL4, SNRPF, SLC25A5, JCHAIN, SERPINB12, TAGLN2, EIF3E, BIRC3, HLA-A, HLA-DQB1, CDC42, CTSC, FCER1A, NDUFA6, POLR2K, MYDGF, GLUL, EVI2B, CNIH4, SERPINA1, LTA4H, TXN, PCLAF, GCA, EEF2, NDUFB9, RETN, P4HB, TNFRSF17, S100P, LGALS1, TMEM59, TMEM156, ATRAID, COTL1, SPCS2, SLPI, RAN, ASAH1, PFDN2, ESD, ARF4, SELENOT, FCGR3A, PRG2, EPX, ORM1, TKT, STMN1

Column: 13045_2020_941_MOESM14_ESM.xlsx-P31-gene
Caption: BMMCs. We used Microwell-seq on three healthy donors and established the analysis pipeline (Fig. S**1**)  Additional file 14: Table S1. Marker genes of individual t-SNE map
Genes (354): BNIP3L, SNCA, TMEM156, TMED10, PYCARD, CARD16, LST1, SEC61B, REEP5, LY86, TKT, NPC2, SEC11C, SEC62, HLA-B, CD52, LAMTOR4, FKBP11, UBC, ATRAID, PRG2, FCER1A, SDCBP, HNRNPA3, CITED2, MYL12A, GLRX, CCL5, HSPE1, CDA, GTSF1, SAMHD1, FTH1, HLA-DRA, UFM1, GYPA, OCIAD1, EDF1, BPI, CLEC11A, HLA-DMB, NDUFA6, TXNIP, CASP1, SNRPE, ORM1, ARF4, SERPINA1, IFITM2, C1orf162, BST2, HLA-DQA1, ELOC, MPO, CSF3R, HAX1, EMB, VIM, S100A8, PTTG1, CD53, DAZAP2, MS4A3, TMEM59, RGS2, TMEM14B, HLA-DPB1, TIMP1, HLA-DRB1, BIRC3, NDUFC1, CAP1, LYZ, TNFSF13B, EEF2, HLA-DPA1, TPD52, SERPINB1, TAGLN2, CD14, RNASEH2C, COX17, LGALS1, HBA1, EIF4G2, SH3BGRL3, CLEC12A, RPL23A, TNFRSF17, TYROBP, CST3, AHSP, BLVRB, HINT1, PDIA3, CD74, PGLYRP1, SELENOT, ENO1, COTL1, PPIB, DEFA4, MRPS18C, MGST3, LSM7, NCOR2, PFDN2, LYST, ASAH1, CSTB, CALM1, MGST1, HSP90AA1, SLC4A1, CD48, STMN1, HBM, EMP3, LY96, TXN, HLA-A, ANXA3, CXCR4, TPP1, EIF3M, ANXA5, HMGB1, SELENOS, STMP1, CALM2, PRG3, ITGB2, ITM2A, CAPG, HLA-DMA, BCL2A1, XBP1, PTMA, SPCS2, SLPI, TMEM258, SLC25A5, RWDD1, CNIH4, EIF3H, ANXA2, ELANE, ITM2C, RPL22L1, ALOX5AP, HNRNPA1, GRN, SSR4, ARPC3, MRPL20, SUB1, SSR3, SLC25A37, SSR2, NUCB2, CIAO2A, RPLP0, HSP90B1, EPX, GYPC, PDCD5, RPS21, PDIA6, SPCS3, HBA2, FCER1G, CYTL1, PCLAF, MYDGF, RPSA, ERGIC3, EEF1B2, CMC1, PLAC8, RPS18, CD1C, CLC, SMIM30, PLBD1, ALAS2, CCT4, PLEK, CAT, BLOC1S1, HSPA5, VSTM1, NDUFB9, SMIM24, HBB, MS4A7, JCHAIN, SPN, PRDX2, CEACAM6, HCST, ATP5F1C, ARPC2, PTPRC, CST7, FKBP1A, RBX1, MIF, TSPO, HLA-C, FCN1, FTL, PSME2, SDF2L1, CA2, SAT1, SRGN, FKBP2, NKG7, PRDX5, NCF2, GIMAP4, S100A10, GYPB, LGALS2, ISG20, SPCS1, HERPUD1, VAMP5, LGALS3, GCA, PCMT1, FCGR3A, RNASE6, FOS, EIF3E, DEFA3, DERL3, IL2RG, RGL4, SELENOK, GIMAP7, MS4A6A, AIF1, RTRAF, SOX4, UBB, NDUFB8, FPR1, MACROH2A1, UROD, LAMTOR1, S100A11, MRPL51, GLUL, ACTB, SERP1, RBM39, EIF1AY, FGL2, TALDO1, AZU1, LTA4H, LAPTM5, NPM1, PSAP, RNASE2, MT-ND2, CTSB, TMSB4X, S100P, MSN, PRDX4, NME1, CKLF, CD99, B2M, CDK2AP2, PSMB9, SNRPF, HSP90AB1, PRTN3, CSTA, EAF2, PSMA2, CPVL, BSG, RTN3, GPR183, HSPA8, MT-ND4L, RAN, S100A6, GNLY, ARPC1B, MZB1, HEMGN, S100A4, ST18, MRPL57, LDHB, RNASET2, VMP1, S100A9, PRSS57, ZBED11, HSBP1, RETN, ANAPC16, PSMA3, ESD, MNDA, PRDX1, CTSS, HSPD1, NAA38, RNASE3, CDC42, ATP5F1E, MT2A, S100A12, TMBIM6, POLR2K, SEC61G, EVI2B, CAPZA2, RABAC1, HLA-DQB1, CTSG, MT-ND1, TPT1, NUDT5, RPS3, CD63, P4HB, SRP19, SMDT1, CALR, SOD1, GABARAPL2, ITM2B, LY6E, SCPEP1, HBD, CFD, PSMB7, SPARC, IFITM3, G0S2, MANF, CTSC, HLA-E, DYNLT1, CA1, ARHGDIB

Column: 13045_2020_941_MOESM14_ESM.xlsx-P32-Unnamed_0
Caption: BMMCs. We used Microwell-seq on three healthy donors and established the analysis pipeline (Fig. S**1**)  Additional file 14: Table S1. Marker genes of individual t-SNE map
Genes (299): CMTM6, CDKN3, CKLF, HLA-DQA1, RPL5, TXN2, GABARAPL2, SEC61G, RPL26, MYL4, RAB27A, HINT1, CA2, CANX, TSPO, GUK1, IGLL1, S100P, PGD, DAZAP2, RPS27A, LY86, NHP2, ARF4, ZFP36, MYDGF, RPS7, SLC25A37, HTRA2, HSPD1, TXNIP, BNIP3L, REEP5, CSF3R, EMB, CALR, TMEM258, MPC2, CEACAM6, APLP2, RAN, MMADHC, HBM, NAA38, CHI3L1, RPS6, NME1, PRDX2, SPCS1, FKBP11, SSR3, HSPA8, FBXO7, LGALS13, LGALS14, TPT1, RGL4, ZFP36L2, PRDX1, CD9, PET100, MIF, CTSG, FKBP2, BST2, ITM2A, PLAC8, PLPP5, EEF1B2, GPR183, ITM2B, APMAP, HM13, MRPL33, TKT, EIF1AY, ALAS2, RPL36, RABAC1, COTL1, UBE2T, MGST3, CDK1, NKG7, DERL3, LDHB, CPVL, SPN, SMIM24, OAT, SPCS3, TMED9, RPL10, CKS2, ISG20, CCNI, LXN, BLVRB, RAD23A, GLRX2, RPL35A, SLC2A1, SELL, BIRC3, PRG3, VCAN, GYPE, RPL10A, CNPY3, RPL18A, ZYX, TUBB1, RPS25, NPM1, CA1, SEC62, HAGH, RPS2, SELENBP1, RPN1, STMP1, MT2A, SPARC, BLOC1S1, CLC, HMBS, UCP2, CITED2, SPINK2, HSP90AA1, MNDA, ADISSP, RAC1, ANXA13, TMEM59, HBQ1, BTG1, RPL14, FIS1, SELENOK, CFP, SAMHD1, KDELR2, EMC3, RPL13, HLA-DQA2, IFITM3, TPP1, RPS21, MANF, DEFA3, HERPUD1, HSPA1A, LMAN2, MT-ND3, CUTA, DEFB1, TMEM123, RNASEH2C, ANXA3, PCMT1, TPSB2, ERGIC3, GLRX, RPL7, MGST1, AQP1, S100A12, CNIH4, GYPC, CALCOCO2, CD14, SLC25A39, GLIPR1, DPM2, ANXA5, YWHAQ, TMED10, RPS3A, GYPB, ANAPC16, LTA4H, IFITM2, BPI, ATG3, SEC11C, HBD, CCNDBP1, HIGD1A, SERPINB11, TUBB4B, BOLA3, HLA-A, SRI, AURKAIP1, NDUFB9, TKTL1, GYPA, TMEM147, CCT2, SARAF, EVI2B, RNH1, EPX, TMEM14B, MZB1, CD27, CISD2, CA11, CALR3, HEBP1, CLIC1, BTF3, NARF, TIMP1, RPL32, JCHAIN, DUSP1, ATP5MC1, ARHGDIB, SSR4, CTSB, RPLP0, ACP1, RPS3, NCOA4, PRSS21, DEFA4, HBA2, CAP1, RHAG, CD44, GFUS, EEF2, CD59, HLA-E, NME4, EIF1, TFRC, CD53, SLC4A1, SNCA, HOPX, LY6E, RPL19, RPL36AL, HBA1, RPL34, RPS15A, TNFSF13B, CD52, GCA, BSG, SVIP, PRG2, TPM4, PDIA6, ITGB2, RPS12, CFLAR, NDUFS3, HEMGN, RNASE6, RPS23, SHANK3, GNAI2, ITM2C, PTTG1, RPS18, CAT, RPS5, SPCS2, RAB13, CD34, AHSP, CD37, RPL4, NUSAP1, KLF6, PRDX5, TMBIM6, MIMS2, RPL3, TK1, SDF2L1, HNRNPU, DDX17, SERPINB13, RPL31, RPL13A, RNF5, FTH1, XBP1, SOX4, PGLYRP1, UROS, UROD, GRK2, PRDX4
